Paper: PMC7318369
Source: Rummagene, which extracts columns of genes from supplementary tables. Genes are given as human symbols even where the study used another organism, and not in the table's order.

Column: 12920_2020_737_MOESM2_ESM.xls-Additional_File_2-Unnamed_5
Caption: After an initial filtering for uncommon variants (< **2**)  Additional file 2 Variants identified using a dominant model. All rare variants (< 2% frequency in GnomAD) identified following a dominant segregation pattern in the families
Genes (86): ACSBG1 AKAP9 ATG9A B3GNT4 BCAP29 BCLAF1 C2CD5 CACNA1C CACNA1H CARMIL3 CFAP43 CHRNB1 CLUH COPB2 CRYGB CYP21A2 CYP2C9 CYSRT1 DEAF1 DHX33 DHX35 DOCK4 DPP7 DSCAML1 EFCAB8 EPHA8 EPS8L3 ESYT2 ETFB FAAP24 FAM81A FHIP1A GNL3 GRIN2A GUCY2D HNRNPUL1 HOOK1 ITGA7 KATNB1 KDM5B KMT2A LDLRAD2 LIAS LOXHD1 MAPK11 MRPS18A MT1E MTUS1 NEIL2 NT5DC3 OIT3 OR2T1 OR5AP2 OR5B17 PAN3 PCLO PERM1 PIEZO2 PLCD3 PLEKHN1 PPP1R3A PPP5C RPAP1 RSAD2 RSPH4A SAMM50 SEC14L3 SETBP1 SNX8 SORL1 SPTBN5 STXBP6 TANC1 TASP1 TEX14 TIMP3 TMED7-TICAM2 TMEM132D TOP3A TRAM1L1 TRAP1 TRIM42 TTI1 WDR7 ZCCHC14 ZMYND15

Column: 12920_2020_737_MOESM4_ESM.xls-Additional_File_4-Unnamed_4
Caption: then analysed our sequencing data for SVs. In total, we identified 5777 deletions (DEL), 1**4**  Additional file 4 SVs identified. All rare SVs (AF < 0.003 in SweGen) shared by the affected individuals in the families
Genes (25): ACSF3 ADAM8 ADARB2 ADORA3 CACNA1B CFAP74 DGKG DIP2C DNAAF5 DPP6 DUSP22 FAM53A GPC6 GRAMD4 GRTP1 GTPBP4 LHFPL3 MAN1B1 PDS5B PRKCZ PTPRN2 TBCD TMPRSS6 UBTD1 UNC5A

Column: 12920_2020_737_MOESM5_ESM.xls-Additional_File_5-Unnamed_11
Caption: We then analysed our sequencing data for SVs. In total, we identified **5**  Additional file 5 SVs identified in Family 1. All rare SVs (AF < 0.003 in SweGen) shared by the affected individuals in Family 1
Genes (125): ABR ACOT7 ACSF3 ACTN2 ADAM8 ADAMTSL2 ADARB2 ADCK5 ADORA3 AP2A2 ARHGEF10 ARHGEF28 ARMCX4 ASMT ASPG AUTS2 B3GAT1 BANP BOP1 C13orf42 C19orf12 CACNA1B CACNA2D1 CDH4 CFAP74 COG3 COL4A3 CTDP1 CTNNBL1 CTNND2 DGKG DIP2C DLGAP2 DNAAF5 DNAAF9 DPP10 DPP6 DUSP22 DYNC1I1 EDARADD EIF2S3 ELF1 ERICH1 FAM20C FAM53A FER FNIP2 FOCAD FTCD GAS7 GGTLC3 GLIS1 GLYATL2 GPC6 GRAMD4 GRTP1 GTPBP4 GYPE HLA-DRA IMPA1 KCNE1 KIF11 KIF26B KLKB1 LAMC1 LHFPL3 LPCAT1 MAN1B1 MBTPS1 MCF2L MELTF MGAM MSI2 MUC4 NCOR2 NKD2 NRIP1 PCBP3 PCGF3 PDS5B PI4K2B PLCH2 PLCL1 POU6F1 PRDM16 PRKAR1B PRKCZ PTPN12 PTPRN2 QTGAL RAP1GAP2 RASA3 RBM20 RNF150 RNF212 RPH3AL RRAS2 RXFP1 SARDH SFSWAP SMYD3 SNTG2 SPATC1L SPATS2 STK32C STT3A SUFU TBC1D22A TBCD TEX29 TFRC TIAM2 TMEM132C TMEM132D TMEM87B TMPRSS6 TNFRSF8 TRAPPC12 TRAPPC9 TSPAN3 UBTD1 UNC5A WNK2 ZNF208 ZNF717

Column: 12920_2020_737_MOESM7_ESM.xls-Additional_File_7-Unnamed_11
Caption: We then analysed our sequencing data for SVs. In total, we identified 5**7**  Additional file 7 SVs identified in Family 3. All rare SVs (AF < 0.003 in SweGen) shared by the affected individuals in Family 3
Genes (57): ABR ACSF3 ADAM8 ADAMTSL2 ADARB2 ADGRD1 ADORA3 ANKLE2 ANKS1B ARHGEF10 ARMCX4 BANP BOP1 C19orf12 CACNA1B CDS2 CFAP74 CTNND2 DGKG DIP2C DLGAP2 DNAAF5 DPP6 DUSP22 ESPNL FAM53A FTCD GPC6 GPR176 GRAMD4 GRTP1 GTPBP4 IRS2 LHFPL3 MAN1B1 MCF2L PDS5B PRKCZ PRKG1 PRPF8 PTPRN2 PXDN QTGAL ROBO2 RPH3AL SMYD3 SNAPC3 STT3A SUFU TBC1D22A TBCD TMPRSS6 TRIM2 UBTD1 UNC5A WIPF3 ZNF117

Column: 12920_2020_737_MOESM7_ESM.xls-Additional_File_7-Unnamed_12
Genes (54): ABR ACSF3 ADAM8 ADAMTSL2 ADARB2 ADGRD1 ANKLE2 ANKS1B ARHGEF10 ARMCX4 BANP C19orf12 CACNA1B CDS2 CFAP74 CTNND2 DGKG DIP2C DNAAF5 DPP6 DUSP22 ESPNL FAM53A FTCD GPC6 GPR176 GRAMD4 GRTP1 GTPBP4 IRS2 LHFPL3 MAN1B1 MCF2L PDS5B PRKCZ PRKG1 PRPF8 PTPRN2 PXDN QTGAL ROBO2 RPH3AL SMYD3 SNAPC3 STT3A SUFU TBC1D22A TBCD TMIGD3 TMPRSS6 TRIM2 UBTD1 UNC5A WIPF3

Column: 12920_2020_737_MOESM3_ESM.xls-Additional_File_3-Unnamed_6
Caption: in GnomAD shared by the affected members of each family, we identified in total **3**  Additional file 3 SpliceAI variants identified using a dominant model. All rare predicted splice variants (< 2% frequency in GnomAD) identified following a dominant segregation pattern in the families
Genes (37): ABCG1 ANKRD16 BRSK1 CD244 CDH9 CLDN23 CNTNAP2 CPT1A CST9 DCC DDX54 DNAH14 DOCK4 ETAA1 FANCA FCHO1 FRMPD2 GDE1 HLA-DRB1 ITCH ITGAD MAP2K3 MYH13 NOD1 OSBPL5 PRIM2 PRMT3 RGPD8 SAMM50 SMC1B SOX8 SPMIP8 SULT4A1 UBXN4 USP6 ZNF578 ZNF717

Column: 12920_2020_737_MOESM6_ESM.xls-Additional_File_6-Unnamed_11
Caption: DEL, 17 DUP and 1 INV in Family 3 (Fig. 2a; Additional files 5, **6**)  Additional file 6 SVs identified in Family 2. All rare SVs (AF < 0.003 in SweGen) shared by the affected individuals in Family 2
Genes (73): ABR ACOT7 ACSF3 ACTN2 ADAM8 ADAMTS2 ADARB2 ADORA3 ARMCX4 CACNA1B CACNA2D1 CDH4 CFAP74 COL4A3 DGKG DIP2C DNAAF5 DOCK4 DPP6 DUSP22 EIF2S3 FAM53A FARP1 FNIP2 GMEB2 GPC6 GRAMD4 GRTP1 GTPBP4 HSD17B6 HTR2C IRS2 KCNE1 KCNS3 KIAA0232 KIF11 KLKB1 LHFPL3 LPCAT1 LRRIQ1 MAN1B1 MGAM MMP15 MUC4 NFATC1 PCBP3 PDS5B PI4K2B PLCXD1 PRKCZ PRKG1 PRPF8 PTPRN2 QTGAL RASA3 RPTOR RXFP1 SARDH SMOC2 SNTG2 TBCD TM4SF19 TMEM132C TMPRSS6 TPO TRAPPC9 TRIM2 TTLL7 UBTD1 UNC5A UPF2 WIPF3 WNK2

Column: 12920_2020_737_MOESM6_ESM.xls-Additional_File_6-Unnamed_12
Genes (73): ABR ACOT7 ACSF3 ACTN2 ADAM8 ADAMTS2 ADARB2 ARMCX4 CACNA1B CACNA2D1 CDH4 CFAP74 COL4A3 DGKG DIP2C DNAAF5 DOCK4 DPP6 DUSP22 EIF2S3 FAM53A FARP1 FNIP2 GMEB2 GPC6 GRAMD4 GRTP1 GTPBP4 HSD17B6 HTR2C IRS2 KCNE1 KCNS3 KIAA0232 KIF11 KLKB1 LHFPL3 LPCAT1 LRRIQ1 MAN1B1 MGAM MMP15 MUC4 NFATC1 PCBP3 PDS5B PI4K2B PLCXD1 PRKCZ PRKG1 PRPF8 PTPRN2 QTGAL RASA3 RPTOR RXFP1 SARDH SMOC2 SNTG2 TBCD TM4SF19 TMEM132C TMIGD3 TMPRSS6 TPO TRAPPC9 TRIM2 TTLL7 UBTD1 UNC5A UPF2 WIPF3 WNK2

Column: 12920_2020_737_MOESM8_ESM.xls-Additional_File_8-Additional_File_8_Summary_of_the_type_of_variants_in_shared_genes_between_all_families
Caption: 1 and a SV (intronic deletion of 33 bp) in Family 2 (Additional file **8**)  Additional file 8 Summary of the type of variants in shared genes between all families. Rare SNVs, splice variants or SVs that were annotated to in total 100 genes in all three families
Genes (57): ABR ACSF3 ADAM8 ADARB2 ADORA3 ARMCX4 CACNA1B CFAP74 DEFB103A DEFB104A DEFB105A DEFB106A DEFB107A DEFB109B DEFB4A DGKG DIP2C DNAAF5 DOCK4 DPP6 DUSP22 FAM53A FAM90A10 FAM90A14 FAM90A8 FAM90A9 GPC6 GRAMD4 GRTP1 GTPBP4 ITIH1 LHFPL3 LINS1 MAN1B1 MAP2K3 MCCC1 MPG NCKAP5 NPRL3 PDS5B PEX26 PRIM2 PRKCZ PRR23D2 PTPRN2 QTGAL SPAG11A TBCD TMPRSS6 TRPM2 TUBA8 UBTD1 UNC5A USP17L3 USP17L8 ZNF705B ZNF778
